Gene lists read by software from the paper's tables and supplementary files (Rummagene). Names were converted to human gene symbols, whatever the organism studied; row order is not kept.

Genes (10): FADS2 TMEM18 GRIN3B FADS1 CNN2 ABCA7 CHD7 WDR18 ARHGAP45 TMEM259
Column: pnas.2206083119.sd07.xlsx-Supplementary_Table_7-Unnamed_12

Paper: PMC9618092
